Paper: PMC6141275
Source: Rummagene, which extracts columns of genes from supplementary tables. Genes are given as human symbols even where the study used another organism, and not in the table's order.

Column: main.nxml--TF_genes
Caption: than two tumor types. Finally, we provided a list of 28 lncRNA/TF regulation pairs (**Table 1**)  Candidate lncRNA/TF regulation pairs in TCGA tumorsETS1CEBPBMYCKLF10ETS2SP3TCF7L2SOX9SOX4PPARANFATC1TEAD1ZEB1HIVEP2TCF4HMGA2KLF6FOXA2GATA6MSX2
Genes (20): CEBPB, ETS1, ETS2, FOXA2, GATA6, HIVEP2, HMGA2, KLF10, KLF6, MSX2, MYC, NFATC1, PPARA, SOX4, SOX9, SP3, TCF4, TCF7L2, TEAD1, ZEB1

Column: mmc2.xlsx-Table_S3-Unnamed_1
Caption: Supplementary material
Genes (268): AFF2, AIRE, ALX4, ARID1B, ARID3B, ARID4A, BACH1, BACH2, BARHL2, BARX1, BATF3, BAZ2B, BBX, BCL11A, BCL11B, BCL6, BHLHA9, BHLHE22, BHLHE23, BHLHE40, BMAL1, BNC2, CAMTA1, CEBPB, CREB1, CREB5, CREBL2, CREM, DLX2, DLX4, DLX6, DMBX1, DMRTA1, DMRTA2, DMRTB1, E2F6, E2F7, E2F8, EBF1, EBF2, EGR2, ELK3, EMX2, EN1, EN2, ERG, ESRRB, ESRRG, ETS1, ETS2, ETV1, ETV3, ETV6, FERD3L, FOS, FOXA1, FOXA2, FOXC1, FOXD2, FOXF1, FOXG1, FOXK2, FOXL1, FOXN2, FOXO1, FOXO3, FOXP1, FOXP4, GATA3, GATA5, GATA6, GLI2, GLIS3, GRHL2, GTF3A, GZF1, HAND1, HELT, HES1, HEY1, HEY2, HIF1A, HIVEP1, HIVEP2, HLX, HMGA2, HMGXB4, HNF4G, HOXA11, HOXB1, HOXC4, HOXD1, HOXD3, ID2, ID4, IKZF2, IRF2, IRF8, IRX1, IRX2, IRX3, IRX5, IRX6, ISL1, JARID2, JUN, KLF10, KLF12, KLF13, KLF15, KLF3, KLF4, KLF6, KLF7, LCORL, LEF1, LHX8, LMX1A, MAF, MAFB, MBD2, MECOM, MEF2C, MEF2D, MEIS1, MEIS2, MEOX2, MITF, MSX1, MSX2, MYC, MYCN, MYT1L, NFATC1, NFATC2, NFE2L3, NFIA, NFIB, NFIL3, NKX2-2, NKX2-3, NKX6-1, NPAS2, NPAS3, NR2F1, NR2F2, NR3C1, NR3C2, NR4A2, NR4A3, NR5A2, OLIG1, OLIG2, OLIG3, ONECUT1, OSR1, PAX1, PAX6, PBX1, PBX3, PIAS1, PIAS2, PIAS4, PITX2, PKNOX1, POU3F2, POU3F3, PPARA, PRDM1, PRDM14, PRDM16, PRDM2, PROX1, PRRX1, RARB, RCOR1, RFX3, RFX7, RORB, RREB1, RUNX1, RUNX2, RXRA, RXRG, SALL1, SALL4, SATB1, SATB2, SHOX2, SIM1, SIX2, SIX3, SMAD3, SMAD6, SOX11, SOX14, SOX17, SOX2, SOX4, SOX5, SOX8, SOX9, SP4, SP6, TBX18, TBX19, TBX20, TBX3, TBX5, TBXT, TCF21, TCF4, TCF7L2, TEAD1, TF, TFAP2A, TFAP2B, TFAP2C, TFAP2D, TFEC, THAP12, THRB, TLX1, TOX, TOX2, TOX3, TSC22D1, TSC22D2, TSHZ3, VSX1, ZBTB10, ZBTB14, ZBTB18, ZBTB20, ZBTB44, ZBTB7C, ZEB1, ZEB2, ZFAT, ZFHX3, ZFHX4, ZFP42, ZFP64, ZFPM2, ZHX2, ZIC4, ZKSCAN2, ZMIZ1, ZNF213, ZNF217, ZNF22, ZNF23, ZNF236, ZNF248, ZNF32, ZNF366, ZNF407, ZNF423, ZNF469, ZNF516, ZNF521, ZNF532, ZNF536, ZNF541, ZNF623, ZNF664, ZNF711, ZNF777

Column: mmc2.xlsx-Table_S5-Unnamed_1
Caption: Supplementary material
Genes (126): BACH2, BCL6, BHLHE41, CEBPB, CREB1, CREB5, CREM, DLX4, E2F6, E2F7, E2F8, EBF1, EN1, EOMES, ERG, ETS1, ETS2, ETV1, ETV6, FOS, FOSL2, FOXA1, FOXA2, FOXC1, FOXD3, FOXF1, FOXK2, FOXL1, FOXO1, FOXO3, GATA3, GATA6, GLI2, GLI3, GZF1, HAND2, HES1, HEY1, HEY2, HIF1A, HIVEP2, HLX, HMGA2, HNF4G, HOXA11, HOXD3, ID2, ID4, IRF2, IRF8, ISL1, JARID2, JUN, KLF10, KLF12, KLF13, KLF15, KLF4, KLF5, KLF6, KLF7, LEF1, MAF, MAFB, MEF2C, MEF2D, MEIS1, MITF, MSX1, MSX2, MYC, MYCN, NFATC1, NFATC2, NFIB, NFIL3, NKX2-3, NPAS2, NR2F1, NR2F2, NR3C2, ONECUT1, OTX2, PAX6, PIAS4, PITX2, PKNOX1, POU3F1, POU3F2, PPARA, PRDM1, PROX1, RARB, RFX3, RORA, RREB1, RUNX1, RUNX2, RUNX3, RXRA, SALL4, SMAD2, SMAD3, SOX11, SOX2, SOX4, SOX6, SOX9, SP3, SP4, TBX3, TBX5, TCF4, TCF7L2, TEAD1, TF, TFAP2A, THRB, TRPS1, TSC22D1, TWIST2, ZEB1, ZEB2, ZFHX3, ZHX2, ZNF217

Column: mmc2.xlsx-Table_S5-Unnamed_2
Caption: Supplementary material
Genes (729): ABCA1, ABCB1, ABCB11, ABCC3, ABCC6, ABCG2, ACACA, ACADL, ACE, ACHE, ACOX1, ACR, ACSL1, ACTA1, ACTA2, ACVRL1, ADH5, ADIPOR1, ADM, ADRA1A, ADRA2B, AFP, AGR2, AGTR1, AHR, AKR1C2, AKR1C4, ALB, ALDOA, ALOX12, ALOX5AP, AMH, ANGPT2, ANPEP, APAF1, APEX1, APOA1, APOA5, APOB, APOC3, APOM, APP, AR, ARNT, ARNT2, ASAH1, ASCL1, ASNS, ASS1, ATF3, ATF5, ATM, ATP1B1, ATP2A2, ATP6V0A2, ATP6V0E1, ATXN2, AXIN2, BACE1, BATF3, BAX, BBC3, BCL2, BCL2L1, BCL2L11, BCL6, BDNF, BEST1, BGLAP, BID, BIRC5, BMI1, BMP2, BMP4, BNIP3, BRCA1, BTG1, CA2, CA9, CABIN1, CAD, CAPN10, CAPN6, CASP1, CASP2, CASP3, CASP8, CAT, CAV1, CBFB, CBS, CCL2, CCL3, CCL4, CCL5, CCL7, CCN2, CCNA2, CCNB1, CCND1, CCND2, CCNE1, CCNG2, CCR5, CCR6, CCR7, CD14, CD163, CD1D, CD2AP, CD36, CD38, CD3G, CD4, CD40, CD40LG, CD44, CD6, CD68, CD82, CD8A, CD8B, CDC34, CDCA7, CDH1, CDH2, CDH3, CDH5, CDK1, CDK2, CDK4, CDK5R1, CDK6, CDKN1A, CDKN1B, CDKN1C, CDKN2A, CDKN2B, CDX2, CEACAM1, CEBPA, CENPH, CETP, CFLAR, CFTR, CGA, CHEK1, CHRNE, CHST4, CIITA, CIP2A, CLCNKA, CLEC4C, CLU, CNP, CNTNAP2, COL11A2, COL18A1, COL1A1, COL2A1, COL4A3, COL7A1, CPT1A, CPT1B, CR1, CR2, CRABP2, CREM, CRP, CRTC1, CRX, CRY2, CRYAB, CSF1, CSF1R, CSF2, CSF3R, CSH1, CSH2, CSNK2B, CSTA, CTLA4, CTNNB1, CTSB, CTSD, CXADR, CXCR4, CYBB, CYC1, CYFIP2, CYP11A1, CYP11B1, CYP17A1, CYP19A1, CYP1A1, CYP1A2, CYP2D6, CYP2J2, CYP3A4, CYP46A1, DAB2, DAPK2, DBF4, DCBLD2, DCT, DDB1, DDIT3, DDX18, DGKG, DHX9, DICER1, DKK1, DKK3, DLK1, DMRT1, DNASE1, DNASE2, DNMT3A, DNMT3B, DR1, DST, DUSP6, E2F1, E2F3, EAPP, EBNA1BP2, ECE1, ECM1, EDN1, EDNRB, EFNB3, EGFR, EGLN1, EGLN3, EGR1, EGR3, ELN, EMSY, ENG, ENO1, EPB41L3, EPCAM, EPO, EPOR, ERAP2, ERBB2, ERBB3, ERCC2, ERG, ESR1, ETS1, ETS2, ETV3, EZH2, EZR, F13A1, F2R, F3, FABP4, FABP7, FADD, FAS, FASLG, FGF7, FGFBP1, FGFR1, FGFR3, FHL2, FLI1, FLT1, FMR1, FN1, FOS, FOSL1, FOXA1, FOXC2, FOXD1, FOXE1, FOXM1, FOXO1, FST, FURIN, FUT3, FUT7, G0S2, GABPA, GADD45G, GALNT3, GAPDH, GAS2, GATA1, GATA3, GATA4, GATA6, GCG, GCLC, GDF15, GJA1, GJA5, GLI2, GNLY, GNRH1, GP6, GPX4, GRHL1, GRHL2, GRPR, GSK3A, GSK3B, GSTP1, GUSB, H2AX, HBEGF, HDAC2, HDAC7, HDAC8, HECA, HES1, HEY1, HEY2, HIF1A, HIP1, HLA-A, HLA-B, HLA-C, HLA-E, HLA-F, HLA-G, HMGA2, HMOX1, HNF1A, HNRNPA1, HNRNPA2B1, HOXA10, HOXA4, HOXB7, HP, HPGD, HSF1, HSPA4, HSPA8, HSPH1, HTT, HYOU1, IBSP, ICAM1, ICAM3, ID2, IER3, IFITM3, IFNB1, IFNG, IFNGR1, IGF1R, IGF2BP1, IGF2BP2, IGFBP1, IGFBP5, IL10, IL12A, IL12RB2, IL13, IL1B, IL2, IL24, IL2RB, IL4, IL5, IL5RA, IL6, IL6R, ILK, IMPDH2, ING1, ING4, INSR, IPO7, IRF4, IRS2, ITGA5, ITGA6, ITGA9, ITGAD, ITGAV, ITGB1, ITGB2, ITGB3, ITGB4, ITGB7, ITGB8, JUN, KCNN2, KIT, KLF2, KLF4, KLK1, KRAS, KRT12, KRT19, KRT5, KRT7, L1CAM, L1TD1, LAMA1, LAMC2, LAPTM4B, LCAT, LCK, LCN2, LDHA, LGALS3, LGR5, LMO2, LOX, LPL, LRP5, LTC4S, LY96, MAD1L1, MAD2L1, MAP1A, MAP2, MAPK1, MAPKAPK3, MAT2A, MBP, MC2R, MCAM, MCM10, MCM2, MCM3, MCM4, MCM5, MCM6, MCM7, MCM8, MDM2, MECOM, MECP2, MEF2C, MEF2D, MEIS1, MEOX2, MET, MGAT5, MGP, MIA, MICA, MITF, MKI67, MLANA, MLH1, MLYCD, MME, MMP1, MMP10, MMP12, MMP13, MMP2, MMP3, MMP9, MSH6, MSLN, MSMB, MSR1, MTDH, MUC1, MUC4, MUC5AC, MXI1, MYB, MYBL2, MYC, MYH6, MYL7, MYL9, MYOCD, NAIP, NAMPT, NCAM1, NCF2, NDC80, NDRG1, NES, NF1, NFE2, NFKB2, NGF, NGFR, NKX2-1, NKX3-1, NLK, NMNAT2, NOL7, NOLC1, NOS2, NOS3, NOTCH3, NOTUM, NOX5, NPPA, NQO1, NR2F1, NR2F6, NR3C1, NR4A1, NR4A3, NR5A2, NRCAM, NRF1, NRXN1, NT5E, NTRK3, NTS, OAT, ODC1, OPRM1, OXTR, PADI3, PAK1, PARP1, PAX3, PAX6, PCK2, PCLAF, PDCD2, PDE5A, PDE7A, PDHX, PDK1, PEA15, PENK, PER2, PF4, PFKFB3, PGK1, PGR, PIK3CA, PIK3CD, PIM1, PKP3, PLAC1, PLAT, PLAU, PLAUR, PLD1, PLIN2, PLOD1, PMAIP1, POLD2, POR, POSTN, POU5F1, PPARA, PPARD, PPARGC1A, PPM1D, PPP1R3C, PPP2R2B, PRDM1, PRDX3, PRKCA, PRKCB, PRL, PROC, PRODH, PROX1, PSEN1, PSG5, PTBP1, PTEN, PTGDS, PTGES, PTGS1, PTGS2, PTHLH, PTN, PTPN13, PTPN6, PTTG1, PVR, RAG1, RARA, RARB, RARG, RCC1, RDX, RECK, RELA, RELB, RET, RHO, RHOB, RHOC, RPRM, RRM2B, RUNX1, RUNX2, S100A9, SAA1, SAA2, SEMA6A, SERPINE1, SETD2, SF1, SFRP1, SHH, SIN3A, SIRT1, SIRT6, SIX3, SKP2, SLC13A4, SLC19A1, SLC19A3, SLC20A1, SLC25A20, SLC26A3, SLC29A1, SLC2A1, SLC39A1, SLC39A3, SLC5A8, SLC9A1, SLC9A2, SMAD7, SMN1, SMO, SNAI1, SNAI2, SOD2, SOX10, SOX14, SOX3, SOX7, SP1, SPAST, SPI1, SPP1, SPRR1B, SPRY2, SQSTM1, SREBF2, SRF, SRPX, SRSF1, ST3GAL1, ST3GAL3, ST3GAL4, STARD7, STAT3, STAT4, STAT5A, STMN1, SUMO1, SURF1, SURF2, TAF12, TAP1, TBXA2R, TBXAS1, TCF7L2, TFAM, TFAP2A, TFF1, TFF3, TFPI2, TFRC, TGFBR2, TH, THBD, TIMP1, TIMP2, TLR2, TLR3, TLR4, TLR6, TLR9, TLX1, TMEM158, TNC, TNF, TNFAIP6, TNFRSF10B, TNFRSF11B, TNFRSF1B, TNFSF10, TNFSF14, TOP1, TOP1MT, TP53, TP53INP1, TP73, TPMT, TRH, TUBA1B, TUBB3, TWIST1, TWIST2, TXN, TXN2, TXNIP, TYRP1, UGT1A9, UGT2B15, UTRN, UXT, VCAM1, VCAN, VDR, VEGFA, VEGFD, VHL, VIM, VWF, WAS, WASF3, WFDC2, WNT2B, WNT4, WRN, XBP1, XPC, YY1, ZAP70, ZEB1, ZNF175, ZNF217, ZNF750
